Paper: PMC6911163
Gene lists read by software from the paper's tables and supplementary files (Rummagene). Names were converted to human gene symbols, whatever the organism studied; row order is not kept.

Column: depod_supplementary_table_s2_r1_baz133.xls-PPase_classes_across_DBs-Phosphatases_only_listed_in_DEPOD_not_in_the_other_databases_compared_here
Caption: using a keyword-based search. Candidates were filtered using 186 phosphatase-related gene ontology (GO) terms (**Supplementary Table S1**)  Click here for additional data file
Genes (257): PTPRJ, TPTE, PHPT1, ACP7, LPIN2, UBLCP1, PTPN12, INPP5D, PTPRU, HACD1, FBP2, CDKN3, PTPN9, PPP6C, PTEN, NT5C1A, FBP1, DUSP10, EYA1, PTPN21, PTPRA, MTMR14, UBASH3A, INPP5K, CPPED1, MTMR8, PLPP1, PTPMT1, PP2D1, LHPP, ACP1, IMPA2, PPM1G, SSH2, PLPPR4, PPEF1, VPS29, SYNJ1, NT5DC1, PTPN18, DUSP22, PPP2CA, SACM1L, TIMM50, PTP4A3, HDHD2, SSH3, DUSP14, PHLPP2, CTDNEP1, MTMR6, ILKAP, ACP5, PTPN2, MTMR10, PLPP5, CDC14C, MTMR11, DUSP16, EYA4, PTPRG, INPP5F, INPP5A, PTPN3, PTPRC, EYA2, PPP2CB, PUDP, ENOPH1, PDP1, PPM1A, ALPG, ACP3, EYA3, PPP1CC, LPIN1, TIGAR, SBF1, MTM1, PGAM5, DUSP3, PTPN22, PFKFB3, INPP5J, INPP5B, CDC25B, CTDSPL2, DNAJC6, PNKP, PTPRR, PTPRS, BPNT1, MTMR1, DUSP19, ALPP, FAN1, PTPRD, DUSP1, SGPP1, PTPN23, EPHX2, INPP1, HDHD3, PTPN11, MDP1, PPM1H, DUSP23, CTDSP2, DUSP11, PTPRN, OCRL, ALPL, MTMR9, DUSP7, G6PC2, PLPP7, DUSP5, CDC25C, PLPP6, INPPL1, PFKFB2, PHOSPHO2, PGP, MTMR4, DUSP29, PTPN14, PHOSPHO1, PALD1, NT5M, NANP, PLPP3, TNS3, PPM1N, NT5DC4, PDP2, ALPI, INPP5E, TNS1, PMM1, PPM1M, CDC14A, PTPRZ1, IMPA1, PTPN6, PPM1D, DUSP2, PPM1E, PPP3CC, DUSP28, HACD3, PGAM1, PLPPR5, PTPRO, SGPP2, STYX, NT5C1B, PTPRM, PIP4P1, PTPRK, PLPP2, MTMR12, SSH1, NT5DC3, PPP5C, PTPRF, DUSP15, CACYBP, MINPP1, CDC25A, PPM1L, G6PC3, PPTC7, RNGTT, PPP1CA, PHLPP1, UBASH3B, HDHD5, PSPH, NT5C3B, TAB1, CDC14B, PFKFB4, PDXP, PXYLP1, PPEF2, PTP4A1, GAK, PGAM4, G6PC1, PPP4C, ACP6, PTPN4, CTDSPL, PPIP5K2, PIP4P2, PTPN13, FIG4, EPM2A, HACD2, PTPN7, BPGM, DUSP4, PPM1F, PLPPR3, PTPRH, CTDP1, MTMR2, PPP1CB, ACP2, LPIN3, SYNJ2, MTMR7, PPP3CB, PTPRQ, DUSP6, DUSP9, TPTE2, NT5E, PTPRB, PPM1B, SSU72, PTPN1, PTPN20, PPIP5K1, DUSP21, PPM1K, PTPN5, PLPP4, PPP3CA, DUSP18, NT5C2, CTDSP1, DUSP8, PGAM2, PFKFB1, TNS2, HACD4, PPM1J, MTMR3, DUSP12, ACP4, STYXL1, PTPRE, NT5DC2, INPP4B, NT5C, DUSP26, INPP4A, PTP4A2, SBF2, BPNT2, PLPPR1, PTPDC1, PTPRT, PTPRN2, PLPPR2, NT5C3A

Column: depod_supplementary_table_s2_r1_baz133.xls-PPase_classes_across_DBs-Unnamed_13
Caption: using a keyword-based search. Candidates were filtered using 186 phosphatase-related gene ontology (GO) terms (**Supplementary Table S1**)  Click here for additional data file
Genes (66): PTPRA, PTPN23, TAB1, PPM1D, STS, PXYLP1, ILKAP, PTPRC, PPM1H, TIGAR, PTPN3, ACP2, PTPN6, ACP5, PRL, TRIM33, PP2D1, CDKN3, PPP5C, PHLPP1, ACP6, PTPN12, CTDP1, PTPRK, PTPRG, MTMR3, PGP, LHPP, SSU72, CTDSPL2, PTPRB, PTPN14, PPM1K, MTMR10, PTPRN, STYX, INPP5F, MTMR6, PTPN13, PTPDC1, MTMR9, FIG4, PPM1G, PPEF1, PTEN, ACP1, PGAM5, SBF1, PPM1E, ACP7, PPP6C, PPP4C, PTPN9, RNGTT, STYXL1, UBLCP1, PTPMT1, PPM1L, PTPRD, PTPN1, MINPP1, MTMR14, MTMR1, PPM1A, SACM1L, TIMM50
